Source: Rummagene, which extracts columns of genes from supplementary tables. Genes are given as human symbols even where the study used another organism, and not in the table's order.

Genes (79): TPST2, PCDHB2, SLC1A1, VCAM1, NPR3, PTGES, ANKH, HLA-DMA, IL11RA, TMEM47, GHR, AZGP1, SYT12, COX7A1, CERCAM, PLXND1, NFASC, XG, PCDHB10, PRKD1, PDGFRB, ATP9A, B4GALT1, PTPRG, PCDHB4, MFAP3L, LRP1, MGAM, ALPL, SLC25A27, TMC7, NRXN2, HIP1, DCLK1, ROR1, HAS1, PCDHB14, PCDHB6, ITGA11, SMOC1, CD74, ENG, RASSF9, CHST3, ITGB5, SLC16A4, RHBDL2, GIMAP5, SNTB1, NOTCH3, GCNT1, SLC22A23, CHST15, CD4, CXCL16, TSPAN18, UNC5C, PCDHB7, MARVELD2, ITGB2, FGFR2, MR1, GALNT5, TRPC4, TLR4, SGCD, RHOB, KCNMB1, LY96, COPZ2, LPAR6, ADD3, FYCO1, PSG9, ATP10A, SCUBE3, TGFA, SLC31A2, PLCE1
Column: 18_2019_3358_MOESM2_ESM.xlsx-Table_S4-Unnamed_0
Caption: Supplementary material 2 (XLSX 42 kb)

Genes (29): RHCE, VCAM1, CCR5, JAG1, ITGA5, TLR4, C5AR1, CD4, CSF2RB, CD14, ENG, CD74, IL1R1, IL1R2, LEPR, IFNGR1, LRP1, IL6R, CD24, TNFSF10, CEACAM8, BST1, CD36, ITGAV, FGFR2, ITGB2, MCAM, PDGFRB, JAM2
Column: 18_2019_3358_MOESM2_ESM.xlsx-Table_S4-Unnamed_4
Caption: Supplementary material 2 (XLSX 42 kb)

Genes (278): LATS2, SYPL1, VDR, PHLDA1, ZNF697, LRR1, ID3, MANF, TOP1, PKD2, ASB5, LURAP1L, VGLL3, MELK, JADE1, KCNE4, RRM2, CENPK, WWTR1, PPP1R2, FGF7, H4C14, FILIP1L, OIP5, SH2B3, EMB, TUFT1, SVIP, SNED1, KMT2E, NCAPG, PIMREG, EPHA7, H2BC9, SPOCK3, ANKH, SIRPA, DPH3, ADCY9, FLRT2, TMEM200B, NDE1, TSC22D3, LMO4, EDNRB, ISG15, POLE2, FOSL2, SLC3A2, TFPI, CITED2, BCLAF1, SFPQ, LRP8, KCTD12, EFCAB7, MCM10, ADGRG1, SPIN4, H2BC21, LYPLA1, MCM6, MCM5, RPL22L1, PCLAF, MCM4, IFRD1, STX12, EFNA5, SORBS2, NT5DC1, H1-2, FIBIN, SCUBE3, CCN5, SPATA18, ILF3, H2AC25, PXDC1, BTG2, WDR76, RANBP1, MXI1, APOBEC3B, PSG5, DEPDC1, SERPINI1, TPX2, FOXM1, MAP4K4, PCDH7, ZDHHC11, MKNK2, DNAJC9, CHPT1, DLGAP5, H2AC6, TCF19, SNRPA1, GGCX, SFRP1, RDH11, DACT1, ZNF207, VMP1, PLP2, CEP55, RCAN1, LYPLAL1, MPG, SMC3, ARPP19, RCBTB2, MTFR2, GLIPR2, GDF15, TTC3, HNRNPA3, NFATC4, RBPJ, ZNF532, ZNF367, DDIT3, MOB1A, EBP, NDP, MAP3K8, ATF5, SYNCRIP, SH3BGR, SLC16A3, DDX60, H2AC18, PSMC3IP, THRAP3, C21orf91, SIGLEC15, MSC, H2BC12, ATF3, ATRX, SRSF2, TYMS, MFSD6, TFEB, CDC27, FAM114A1, PBK, GALNT1, HMGA2, CDC42EP3, PTGFR, RAD51, IER3, FSTL3, PSG6, TIGD7, HSP90B1, CDK2, RPA3, KLF7, IFITM1, SLC6A8, HMMR, DCBLD2, LIFR, KDELR3, SPIRE1, NFIL3, DNASE1L1, EDEM3, STAT1, RSPO3, ST3GAL5, NR3C1, AKAP8L, RNF19B, LGALS3BP, PRC1, SHCBP1, TOP2A, RAB23, UHRF1, TAGLN, CHEK1, TRIAP1, IFI27, ANKRD12, LARP6, CTCFL, MX1, HADHA, BIRC5, RRM1, HMGB1, EPSTI1, AJUBA, CDKN3, DBI, VPS37A, RILPL2, PPP1R13L, UBAC2, TMSB15A, EFEMP1, HSPD1, NUSAP1, DNER, CCDC80, DUT, PLK2, CENPH, ERG, SLC14A1, FANCI, ACSS3, NPTX1, SCFD2, KIF4A, CDC42, SLC19A2, SPAG9, HACD4, LBH, NTSR1, KHDRBS1, CEP170, ENPP2, PHF19, XPR1, GASK1B, SLC15A3, CCN1, HGF, HHIP, PITPNC1, ARL6IP5, SCO2, ID4, ITGB3BP, RACGAP1, CDCA7L, SGCG, VEPH1, ATAD2, RYBP, PTTG1, CDC6, IFI6, KIF20A, CENPN, DTL, METTL9, CRY1, TFDP1, EPHA4, RCC2, TAP2, ZWILCH, TUG1, RNF135, IRS2, PLPP5, TK1, ANLN, SLC7A5, PXYLP1, TXNIP, ABL2, H2BC5, PPFIBP1, GINS2, ANP32E, OTUD1, HECTD1, FST, SNRPF, HACD3
Column: 18_2019_3358_MOESM2_ESM.xlsx-Table_S4-Unnamed_13
Caption: Supplementary material 2 (XLSX 42 kb)

Genes (154): RDH11, RBPJ, CDC42, PLPP5, CDC6, PTTG1, VMP1, SPIN4, EPHA7, HHIP, PHF19, RAD51, SMC3, SPAG9, CENPK, RRM2, SLC14A1, MCM4, ST3GAL5, TMSB15A, ADGRG1, ANLN, FOXM1, TPX2, OIP5, NUSAP1, NT5DC1, MAP4K4, UHRF1, RPA3, KCTD12, SNED1, KMT2E, SYNCRIP, MCM10, GGCX, TTC3, LRP8, CTCFL, TOP1, MOB1A, ZNF207, HSP90B1, RILPL2, HACD4, PRC1, MCM6, SFPQ, HNRNPA3, ILF3, HSPD1, ITGB3BP, EMB, SH2B3, MPG, SHCBP1, NDE1, SPOCK3, WWTR1, MFSD6, SVIP, DUT, CHEK1, SIGLEC15, MELK, TOP2A, NCAPG, CDKN3, BIRC5, CDK2, DLGAP5, MTFR2, PCDH7, BCLAF1, RRM1, KIF4A, KDELR3, PTGFR, PSMC3IP, LIFR, DNASE1L1, RPL22L1, EDNRB, HGF, DTL, NPTX1, CEP170, TYMS, METTL9, MANF, SYPL1, TCF19, NDP, FAM114A1, ANP32E, ATAD2, LRR1, HADHA, ANKH, RACGAP1, ARL6IP5, ATRX, SRSF2, GALNT1, PHLDA1, PCLAF, HMGA2, HMGB1, HECTD1, PPFIBP1, ZNF367, SCFD2, HACD3, PBK, TK1, EBP, KIF20A, HMMR, GINS2, DCBLD2, SCUBE3, DBI, ZWILCH, CENPN, ACSS3, TFPI, SNRPA1, RANBP1, POLE2, LYPLA1, CEP55, DEPDC1, CDC27, THRAP3, APOBEC3B, KHDRBS1, SNRPF, CDCA7L, PIMREG, EDEM3, ANKRD12, PLP2, PITPNC1, MCM5, SFRP1, DNAJC9, VEPH1, FANCI, TFDP1, NTSR1, CENPH, WDR76, EFNA5, ARPP19
Column: 18_2019_3358_MOESM2_ESM.xlsx-Table_S4-Unnamed_15
Caption: Supplementary material 2 (XLSX 42 kb)

Genes (41): CXCL12, TCF7L2, PDPN, SEMA5A, COL4A2, C1GALT1, SMARCD3, TNFAIP2, VEZF1, FOXM1, NRP1, HMOX1, COL5A1, SMAD5, TGM2, GNA13, ANPEP, SIGIRR, DCN, EPAS1, SHROOM3, TGFBR2, ENG, COL15A1, LOX, CXCL8, LEPR, JAG1, SSH1, HOXB2, EFNB2, MEOX2, CDH13, ANGPT1, ARHGAP22, RECK, CSPG4, RHOB, CCL2, LAMA1, APOLD1
Column: 18_2019_3358_MOESM2_ESM.xlsx-Table_S4-Unnamed_17
Caption: Supplementary material 2 (XLSX 42 kb)

Genes (38): HLA-B, HRH1, SECTM1, MICU1, CD276, KIT, F11R, HLA-DRA, MAVS, PXDN, GALNT2, TNFAIP6, HLA-G, IFI30, MICB, MLF2, CFH, HLA-E, HLA-DRB1, ULBP2, SOX4, HLA-DPB1, HLA-DPA1, CD164, CD46, BST2, IRS2, IL17D, MALT1, GPR68, F2RL1, PROCR, GAS1, PTGER4, GEM, SPON2, ADSS1, HLA-DMA
Column: 18_2019_3358_MOESM2_ESM.xlsx-Table_S4-Unnamed_20
Caption: Supplementary material 2 (XLSX 42 kb)

Genes (53): SECTM1, SIPA1L2, THRB, OSR2, APOD, DNM1, PLEKHG1, MASP1, TGFBR3, GLI3, MTCL1, SVIL, CLIC2, AQP9, RXFP1, TWIST1, CCBE1, SEMA3D, SLC9A9, GLDN, CYP7B1, THBS4, GTSF1, OR1Q1, TDO2, COLEC12, DKK2, PDGFRL, RCAN2, CH25H, IGSF10, GRPR, STK32B, ADH1B, TWIST2, ROBO2, MMP27, APCDD1, CDON, PAX3, PHACTR3, OMD, PRXL2C, LRRC15, CCDC102B, AK5, BMPER, ADAM33, MBNL3, PRLR, PLXNC1, TFAP2C, KIT
Column: 18_2019_3358_MOESM2_ESM.xlsx-Table_S4-Unnamed_23
Caption: Supplementary material 2 (XLSX 42 kb)

Genes (106): CACNA1H, GCLC, ATRNL1, TMEM254, NID1, S1PR3, HMGA2, SOCS1, TFPI2, SLC1A2, SLITRK4, TNFSF4, HOXD10, ZNF516, TOR4A, PMAIP1, FOXL2NB, HSD17B2, MCTP1, CAMK1G, REN, GPR37, HTR1D, ALDH1A1, NEFM, NCAM1, SSTR1, SLC16A4, ETV4, AMIGO2, PAMR1, NR2F1, ZNF804A, SINHCAF, FABP4, PDGFC, PLCXD3, LAMA1, LRRC1, CARD16, HTR2B, FJX1, KRT19, SOX5, RASGRP1, DTNA, TNFSF15, SORBS1, TMEM52B, INA, PDCD1LG2, ADRA1D, OTULINL, SPECC1, E2F7, CNTN4, IFIT2, LCP1, DGKH, ANO4, PLBD1, KCNA3, TRHDE, LPCAT2, GAS2L3, ST6GALNAC5, MSI2, NETO2, MAPK8, CAPN6, GBP4, CTSH, STRA6, PWWP3B, TNFSF18, CD226, SNCAIP, SERPINB2, AR, PLAT, NNAT, TRPC4, RARB, TMEM154, SLC4A8, RPS6KA6, CADPS2, TMEM51, MAP3K5, LIMS1, BRIP1, SCN9A, SYT14, NALF1, PCDH10, ALDH1A2, SGIP1, ADGRG6, SYT16, CKS2, SYTL5, SNCA, IFIT3, F2RL1, ADAM23, MOSMO
Column: 18_2019_3358_MOESM2_ESM.xlsx-Table_S4-Unnamed_25
Caption: Supplementary material 2 (XLSX 42 kb)

Paper: PMC7426315
